Paper: PMC6173492
Gene lists read by software from the paper's tables and supplementary files (Rummagene). Names were converted to human gene symbols, whatever the organism studied; row order is not kept.

Column: cmar-10-4051.nxml--Gene_symbol
Caption: identified nine chemokines that were significantly correlated with DFS in CRC patients (shown in **Table 1**)  The characteristics of nine chemokines associated with DFS in the training set of 246 CRC patients (n=246, GSE39582)CCL1CCL14CXCL1CXCL3CXCL9CXCL10CXCL11CXCL13CXCL14
Genes (9): CCL1, CCL14, CXCL1, CXCL10, CXCL11, CXCL13, CXCL14, CXCL3, CXCL9
